Paper: PMC7382975
Gene lists read by software from the paper's tables and supplementary files (Rummagene). Names were converted to human gene symbols, whatever the organism studied; row order is not kept.

Column: v1.xml-TABLE_4-TF
Genes (5): AR SPI1 SOX2 CREM MYC

Column: v1.xml-TABLE_4-Gene
Genes (10): ARID5B BCL6 NOTCH2 NDRG1 HES1 ST3GAL1 MEIS1 RUNX1 ZMIZ1 EFNA5
